Paper: PMC13740336
Gene lists read by software from the paper's tables and supplementary files (Rummagene). Names were converted to human gene symbols, whatever the organism studied; row order is not kept.

Column: PDS-35-e70518-s001.docx-1-Target
Genes (11): C5 IFNAR1 IL12B IL17A IL17RA IL23A IL6R ITGA4 MS4A1 TNF TNFSF13B
